Paper: PMC12073971
Source: Rummagene, which extracts columns of genes from supplementary tables. Genes are given as human symbols even where the study used another organism, and not in the table's order.

Column: vbaf034.nxml-Table_3-Direct_Cluster_4
Genes (27): ADAMTS1 AGTR1 ARID5B ATM CEP290 CFLAR COL4A3 CTNNB1 DLG1 EGR1 EXOSC3 FGFR2 GATA3 MTSS1 NF1 NID1 PAX8 PBX1 PDGFD RNF168 SAMHD1 STAT1 SUPT6H TFRC TGFB2 VEGFA WWTR1

Column: vbaf034.nxml-Table_3-Unnamed_3
Genes (28): AKT2 CD46 CD74 CFI COL4A3 CR1 DHX9 ENG GSK3B HIP1 ICE2 KMT2A MDM2 NF1 NR1H4 OGT PDE4D PRKAA1 RB1 RPS27L SIK1 SMC1A SMC3 TASOR THBS1 VAV3 VEGFA ZFP36
